Paper: PMC5053516
Source: Rummagene, which extracts columns of genes from supplementary tables. Genes are given as human symbols even where the study used another organism, and not in the table's order.

Column: pone.0162669.s005.xls-mRNA_Control_L-Patient_L_pval05-Symbol
Caption: Of these, 597 were downregulated and 614 upregulated, showing variation of ≥1.5-fold at FDR<5% (**S1 Table**)  List of the differentially expressed genes, showing 597 downregulated and 614 upregulated entities, at ≥1.5-fold variation level.(XLS)  Click here for additional data file
Genes (1122): PPIF TNFRSF11B PLAAT3 PCYT2 MIER1 MCTP1 DNAJA3 HSP90AA1 ERG28 CTSA ATPAF2 MYO5A OASL P4HTM STX2 DST FAM111A LGALS9 SUCLA2 OXER1 RBM4B ZNF791 IQCN YPEL1 ERBB2 RPS28 LMNA ZNF671 DHX9 PGAP4 SMPD1 WEE1 MSI2 USE1 ZMYM6 MEGF8 LTO1 SREBF1 VPS52 HBB PNPT1 IDH3A CAVIN2 UQCR10 TUFM PHKB LIMK2 NUDT18 ZNF679 GAL3ST4 EML2 RHOH CLDN4 COQ10A CCDC112 LILRB2 NUFIP2 GHITM SIRT4 CSTPP1 FOXA2 AFP COPS6 PDIA6 MYH3 VPS51 SAMD9 TPST2 SPEF2 ISOC2 SIRT5 SIGLEC8 OMA1 SCMH1 BMP8B STAU2 B4GAT1 ACSL1 CCND2 FOS SOCS2 LONRF2 LOXL2 MX1 KCNG1 RIN3 ZSCAN5A ACOT13 IVNS1ABP BCL2L15 ST3GAL5 AGRN PRG4 MSRB2 ATIC TPM4 B3GALT2 LILRA2 SLC4A2 WWTR1 UCKL1 MT1F ETFB TEAD2 MAP3K9 CAMTA2 CSGALNACT1 VASH1 ZNF117 LPCAT3 CASZ1 AGPAT3 ANKRD50 NDUFV1 ACOT11 UBE2I SORBS2 DUOXA2 PHF6 RPP25L IKBIP RPL17 ANKRD13A STK25 MT1E ANK3 ZSCAN16 DDX23 CDCA7L HRC CHST4 CUX2 DDRGK1 PDHB FNDC4 COX5A THNSL1 PPIL4 CPNE4 AP2B1 ALG5 CASKIN1 KIF21A AIF1 DELE1 THNSL2 AR FURIN HNRNPC CTDSP1 PPP1R12C TMLHE YDJC GPR68 ARID5B C6 AKAP8L PARP6 CCDC157 SBF2 ERP29 FOXS1 COL1A1 SFMBT1 SLC33A1 LDHD AZIN2 HEMK1 STIM2 KLHL36 DCLRE1C PSMB9 OR52N1 ADCY5 TRNP1 HACL2 SRSF7 GPR12 MTUS1 BDKRB1 PSMD9 ZNF844 UBE2NL XIRP2 SRSF4 MRPL20 SLFN11 AK4 VEGFC GPATCH1 SEPHS2 DNAH3 FUT1 DBX1 ZDHHC8 SHFL ZNF586 SNAP47 FABP1 AP1G1 MED30 SUPT20H NMRK1 MBOAT7 BPIFB4 GLIPR2 GALK2 NOTCH1 ENDOV SSNA1 RAB12 MS4A6A UGT2B28 MRPL34 PTGDR CNGA1 RAB20 TRMU BAZ1B TAF6L OR6F1 PUF60 VPS26B TMEM80 MSRB3 HMGCL H2AJ TIMM21 PHKA1 C17orf75 PIAS2 MT1A APOL2 ZNF860 OR4A15 TRIM13 CRIP1 KIAA1755 JAM3 PSD3 ACSS2 PHF20L1 COX4I1 MLX G6PC2 ALKBH4 SLC38A6 ETV3L SPRTN MPP2 CAT EIF3K MRPS7 LRR1 UNC45B THYN1 NMNAT1 MYOM1 ANKRD6 ZNF708 CCL11 SETD2 TMEM86B KDM4C CLPP NOTCH4 TBXT FAS POU6F1 RCOR1 UQCRC1 PPARGC1A SSBP3 LYN STAT1 STARD7 C19orf38 SLC52A1 ARID1A TOP1 COX7A2 C2orf42 ZNF675 LCA5 SHC4 OR1A1 TFCP2 OR5T2 VWA8 NRBP2 ALDH6A1 CEP128 ARSI ETV1 FBH1 RANGRF BASP1 NCBP2 SMU1 NOL4 CBR1 PPARA PTGES2 ZFAND4 ATP5F1B ZNF699 CFAP65 ARMCX6 NDUFB8 TTLL1 SLC39A14 THEMIS2 CDK5RAP2 ADAMTS4 VPS11 MYH10 R3HCC1L PIGB MDH2 SEC61A2 LRRC15 CDCA2 APOBEC2 CLCC1 M6PR AGBL5 ATF4 BCAT2 SLC52A2 PSD4 NOTO UBB ITGB1BP2 ETFDH CIMAP1B CLINT1 CASP4 MLYCD BIK TGFB1 AHSA1 SLC17A9 ALDOA TBC1D10C TMED4 NQO2 ZCWPW1 HNRNPA1 PTGDS HECW2 CENPF SPTB WDR54 PTGR1 SMIM13 METTL2A COX6A1 OR6Y1 TRPM5 LYNX1 EMCN PXMP2 GFRA3 PLEKHA5 ZNF578 MS4A7 MYBPH CLEC11A COL8A1 OR8B12 PRPF19 AFG2B AMHR2 PGBD5 ARHGAP32 LRMDA IFT27 SLC25A13 CUL4A SETDB1 FASTKD1 LDB2 ERICH3 RBM10 WDR64 ASMTL ARL5C SMC4 UBAP2 PACSIN1 SHISA5 ZFYVE9 BTBD6 MMP23B IQCF2 BLVRB PARP3 IDH3B LRWD1 TRAPPC11 DDAH2 ZNF257 SLC2A3 CCDC38 AMT CCT3 MECOM IL1R2 ZNF486 NDUFB2 TRIP11 BIVM DZIP3 STARD10 PDK4 HRG HBG2 PPIL1 DNM1L COX10 EFNA4 TCF25 DHX29 FBXO22 RPL3L LARS1 SZRD1 NDUFA13 POP5 SIRAL1 SULT1C2 LPIN2 GALNT9 RFX8 KRT16 OR5B21 ATP1B1 TSPAN14 XRCC1 SMCO1 CD207 PHTF2 PDE10A C10orf105 TNNI3K LDB3 APOM DGLUCY SOX21 IFFO2 VSNL1 PHKG2 SESTD1 MPC1 FAXDC2 NDUFS2 CSRNP3 LRP2BP OGFOD2 KLF9 PPP1R12B MRPL1 CCND1 ARHGAP29 ACTB POLD2 CD5 ATP6V0E2 ECHS1 IRF2BP2 SNTB2 PSMG4 SPATA17 PITPNB SSPN BANP DCUN1D2 ZNF676 JMJD1C MYCBP CLEC17A PDLIM7 SHISAL2A PKNOX2 ZNF395 ADAMTS5 S100A4 ASNS CALHM2 ITGA8 CASP2 WDR73 C10orf71 NPHP1 ZFP36L1 DMAC2 PKIG HOXA1 HSPA5 STOM HOXA9 BAIAP2 PIERCE1 SLC25A11 TAF15 TMEM214 NFS1 ELP1 NUGGC SNX11 OR10X1 SPMIP6 NPPA PRMT2 STK35 SLC25A15 UQCRFS1 FAM174A ADIRF GPR15LG PLAC8 UNC5D TMEM62 NDUFS3 TKTL1 C2CD3 ZNF185 TNS4 ALAS1 THOC5 MSANTD2 NUP54 HSP90AB1 RPGR SRSF8 CALN1 HTRA1 GATA3 PCK2 EFHD2 STK4 TVP23B OR2K2 SLC25A12 TRAP1 RIIAD1 KRI1 COMMD6 FAM89A TMEM101 TMEM250 EVI2B DOCK2 PPM1F ACSS1 KCNG4 PTCD3 SUCLG1 SH3KBP1 PHPT1 CCDC183 CCDC88A USP2 ELOF1 OVGP1 SERPINA3 MIPEP POLL ZNF253 LOXHD1 STMN3 CHD9 IMMT SNRPD3 PIK3R1 CCDC22 VKORC1 NDUFB5 ZHX2 ENOX1 MCM4 HAGH STOX1 DIS3L CKMT2 PCDH7 SLC4A5 ZNF490 OR4B1 CDKN2C PTDSS2 TMEM178A DISP2 HLA-DPB1 MOXD1 HDAC2 SPHKAP DUSP23 ZNF208 HOXB6 NIT1 PPM1J GRPEL1 TREML2 PLPP3 PTPRH SBNO1 GP6 TACO1 ZNF358 TANGO2 HEMK2 TCERG1L PHYH BRD3 FAM228B SUGP2 CPVL FOXC1 MRPS25 RND2 GOT1 CEP83 ST3GAL1 AKAP1 CKM TIMM50 NDUFA8 CCSER2 NDUFS6 NARS1 MRPL35 SLC1A2 EPS8L2 CDC16 MACROD1 SDHA GJA10 BOLA3 GABBR1 CPNE9 CISD3 ACOT8 RAI1 ALDOC FNDC5 OR12D2 FLRT2 CS MRPS18B MYLK3 CYYR1 AADACL4 RAB43 MRM3 POLR2L TXN2 ZNF816 HEPACAM2 KLHL40 PEBP4 BRCC3 FASTKD4 GLI2 NTMT1 ZNF354B SULT1C4 LONP2 WLS MRPL12 KMT5C FBXO39 PRMT7 BCS1L GPIHBP1 NCOA2 SOD1 DLX3 TRUB2 PCDH17 STYXL1 CASP5 SLC13A4 BLTP2 KIF2C FAM114A1 LHX6 PNKD PAQR9 TRIM63 IKBKE C11orf96 TMEM51 CIMAP3 ISCA1 AMN TNIP1 MANF PNPO ZNF99 KDELR2 RNF32 OR10H3 OR7D4 IL32 H2BC12 CSNK1A1L PRPF40A MRPS18A VASP ABCF3 COX6B1 VARS1 FGFR2 DNAAF5 SLC20A1 NKX2-5 FRA10AC1 NDUFAB1 ITPRIPL2 EIF1B ZDHHC24 ALDH7A1 ENTR1 CSNK1D FGF12 FFAR1 UBA52 CROCC CSTF2T ST6GALNAC2 TMEM169 ZNF91 CDH4 FCN1 PCID2 BCO2 DNAJA4 TIPARP GGA2 CHCHD10 CMTM6 NR2F2 MT2A ERC1 TBC1D1 KRAS OR2Y1 ELAVL1 ALKBH8 CRELD1 TXNIP COMTD1 SCARB2 OR1Q1 CDADC1 DSG4 KCTD15 LIMK1 RC3H2 TLCD3A JMJD6 PGPEP1 KLHL24 MRPS5 COX5B HIRIP3 RPS27A TPP1 LPCAT1 EVA1A PCCA ALDH4A1 DDX28 TMEM140 OGDHL ARIH1 MARCKSL1 IFNA14 OR2W3 CARS2 SH3PXD2B TBCE ITPRIP AURKA ADAM9 CNTNAP1 MTRES1 ATXN7L3 MAN1A1 SNF8 CERS6 CRYM NOX4 TMEM132A NUDT16 H2AZ2 GTF3A ITIH4 AIFM1 KCNIP2 PRKAR1A TJP2 CSDC2 PDGFA FAN1 TMEM220 ITGA11 TCF3 LEFTY2 CYP4X1 FMO2 IFT80 ECSIT UTS2B NFAT5 LRRC47 PAPOLA FCN3 ATP1B4 SMYD1 NLE1 KRTAP10-12 PIP5K1B OR6K6 TNPO3 DISP3 NEUROD4 NUP98 CCR8 HMGA2 PCBD1 HSD17B8 APBB1IP HMGB2 SFXN1 CCM2L BEST3 P2RY10 ID2 SGCG BTC CYBC1 PLGRKT PNPLA4 OGA ARHGAP25 S100A11 IQCB1 SLCO4A1 DCAF1 KRT76 GBA2 UBAP1 ZNF589 MYBL1 CAMSAP2 SMARCA5 SEMA5A TTLL3 MAP2K4 LMBRD1 CRMP1 UBE2Z LIAS EIF4A2 ILKAP TRIM50 COX17 ANKRD49 PLCE1 KLHL18 OBI1 ATP2A1 H1-7 PRSS23 SPR RPS16 PFKFB3 GALNT14 ROGDI NAMPT RUVBL1 ECH1 CYB5R1 TLX3 NHSL1 SART3 TIPE1 HSPE1 ATP6V1D SP110 HS6ST2 SUV39H1 DIO1 NR4A2 RAB28 PALM ACSL3 UQCRQ NFE2L1 PLAC9 NXPE3 MRPL16 POPDC2 SRP72 COA4 BDH1 LGR6 MASP1 SRSF5 MRPL21 ZFAND2B WDR12 EIF2S3 ITLN1 RBM27 MCFD2 DDI2 OR8B4 HSPD1 EME2 ASPG DRAP1 HLA-DMB ZFYVE1 DCN OR5K1 VANGL2 PALM2AKAP2 CPT2 FXYD6 SPTBN1 COPS9 TP73 JUND MRPS9 UBE3B GPI PINK1 TTC21B RIMKLB CROT PAX3 MOCS1 ADCY2 ASCC3 DCHS2 DNAAF10 TTC1 BLTP3B FHAD1 TNFAIP6 MT1B SRP19 CMTM8 SEC23B KCNQ2 DHRS12 DHPS UNC79 RBM26 SLC16A7 SDF4 SMIM11 AZGP1 SLC46A2 STAMBP ATP5MF RPP14 TMEM179B STK11 REXO4 SRPX ATP5PD CFAP410 GLIS3 FRMD3 UBAC2 INAVA SOCS4 EIF5A EFHC1 HDAC8 TBL1XR1 TACR3 MAPK12 PPP1R14A ZFP36 ZNF429 DPPA4 CD247 NDUFB11 PI16 KCNV2 RBFOX2 EIF4E3 IL13RA1 MAN2B1 MMP19 CDON TPI1 PRDX2 CZIB NUDT6 CKB CRYZL1 OXA1L ACO2 SASH1 ZNF701 NCS1 TMEM63B AGT TCEAL7 FABP3 CRYAB FSD2 MT1X CCDC12 VPS25 ZNF626 CARMIL3 CCDC7 RHBDD1 VAT1L ZNF493 ADAM15 OR13A1 C1orf56 SYNE4 SMARCE1 ANTXR1 RNF123 SMG8 LYRM1 MTG1 PKIA TALDO1 CSPP1 CAMK2N1 MOBP HES2 CIC MFAP2 IDI2 KDELR3 ANP32D DHX30 MAPT CYC1 MRPL24 CC2D1A CDH6 MPDZ SORCS2 HYOU1 NAV2 TDRP NEDD1 SMIM21 MIX23 TCF4 OAS3 ABCG2 COG5 BGN SIRT2 PCCB MAP2K7 ZNF479 NDUFA10 SPATA1 MRPL11 AIG1 CADM1 DKK2 CTSD PDE7A MED9 ATP5PO KRT1 EIF4E2 SERPINA4 CBX3 TADA2A CD300LG RBKS RASD1 P4HA2 TFCP2L1 ATP5F1A SPICE1 NHP2 ERICH1 DCPS IFI27L2 C6orf89 FYB2 FH DLST LENG1 BNC2 MMP25 PNMA6A N4BP2L2 PARK7 FAAP100 NAALADL2 UBA1 RGS2 LDLRAP1 CACNB2 ECHDC3 DBNDD2 RGMA COG1 FBXO32 AGK ITGB3BP TP53BP1 ADGRA2

Column: pone.0162669.s006.xls-DEPs-Symbol
Caption: expressed between the two groups (p<0.05, >1.5-fold change, and power ≥ 0.9 at FDR~3%) (**S2 Table**)  List of some 269 differentially expressed proteins (p<0.05, >1.5-fold change, and power 0.9 at FDR~3%).The majority of the proteins were upregulated in concordance with the observations using the PCA plot generated from two-dimensional gel electrophoresis dataset.(XLS)  Click here for additional data file
Genes (119): PYGB MYOM2 H2AC25 CAV3 IVD GOT1 TOP2B SLC25A5 UQCRC2 ALDH4A1 HSPA5 CAMK2A IDH1 CALU H2AC20 TPM3 JUP YWHAH PRKAR2A CAV1 ACTN2 DCN ACTG1 CYCS PYGM SLC25A13 MGST3 ACADVL HNRNPA2B1 CALML3 PDF ACTN4 ATP5F1C ATP5F1B RAB10 IMPDH1 PSAP HSPB7 HPR H2AZ2 HSD17B10 NDUFA2 HPX PKM ANXA2 PYGL NME1 NDUFV1 COX17 MYH7 ENO1 MAOB BDH1 PDIA3 RAB13 ANPEP PRELP PCBD2 APOA1 CLTC PFDN6 HSPB1 GSTM5 PDHB PSMA1 GRK5 PGAM2 MYH13 A2M CA1 RPS13 HP MYH3 RCAN3 GLUD1 PPP2R1A GFI1 NKX2-2 TPM1 SERPING1 BID KNG1 A1BG HSP90AA1 AK1 MAOA VCL VDAC2 PPAT PSMA5 H2AX CAPN8 HSP90AB1 H2AZ1 FABP7 DECR1 GC H2AC6 TPP1 MYH8 PSMC2 APOA2 ANXA6 AHSG H2AC7 ALAD ATP2A2 TF C3 HSPA9 ANXA3 CES1 ATP1A1 H2AC15 CSRP1 ATP1A2 ALB SLC25A11 CCNB2

Column: pone.0162669.s007.xls-Common_Upstream_Requlators-Upstream_Regulator
Caption: enriched with 31 GO biological processes and 4 Kegg pathways (Table 2; Fig 7; **S3**)  List of the proteomic-target molecules in the data set showing common upstream regulators for the altered proteins based on DAVID and IPA analyses, enriched with 31 GO biological processes and 4 Kegg pathways.(XLS)  Click here for additional data file
Genes (75): NR3C2 IGF1R PRL APP MAP4K4 MKNK1 KRT19 CEBPB MAPT MYCN PDX1 PGR AVP HRAS HDAC1 LONP1 IL1B ERBB2 CTF1 NRG1 RXRA RICTOR EGFR ATF6 HIF1A OSM KRAS PML ESRRG HTT NCK1 OGT MYC BDNF CD38 DOHH PPARGC1A TNF PPARGC1B VHL PSEN1 INS KLF15 EGF ESRRA OGA DMD PPARG PLN INSR G6PC1 HAO1 PPARA ANGPT2 DSPP IL5 SBDS TGFB1 ELAVL1 PRNP HNF4A CREB3L2 EBF1 GH1 AIFM1 AGT EPAS1 MEF2C VEGFA NUBPL LEP FOXO1 NFE2L2 SFTPC TP53
